Source: Rummagene, which extracts columns of genes from supplementary tables. Genes are given as human symbols even where the study used another organism, and not in the table's order.

Genes (14): KIR3DL1, KLRK1, B3GAT1, CD14, KLRC1, KLRD1, CD4, KIR2DL3, NCAM1, CD19, KIR2DL1, KIR3DL2, NCR3, KLRC2
Column: CAS-112-523.nxml--Antibody
Caption: NK cell subsets, cell staining was carried out with the antibodies seen in Table **2**  Monoclonal antibodies for phenotyping natural killer (NK) cellsCD3CD4CD14CD16CD19CD56CD57CD94NKG2DNKp30NKp46DNAM‐1Tim‐3LIR‐1KIR2DL2/L3/S2KIR2DL1/S1KIR3DL1PD‐1NKG2ANKG2CKIR2DL1KIR2DL3KIR3DL2Granzyme BPerforin

Paper: PMC7893985
